Paper: PMC3748763
Source: Rummagene, which extracts columns of genes from supplementary tables. Genes are given as human symbols even where the study used another organism, and not in the table's order.

Column: supp_kft137_toxsci_13_0218_File011.xls-LUNG-TWO-WAY_ANOVA_Dose_Response; supp_kft137_toxsci_13_0218_File011.xls-LUNG-THREE-WAY_ANOVA_Time_Effect; supp_kft137_toxsci_13_0218_File011.xls-HEART-TWO-WAY_ANOVA_Dose_Response; supp_kft137_toxsci_13_0218_File011.xls-HEART-THREE-WAY_ANOVA_Time_Effect; supp_kft137_toxsci_13_0218_File011.xls-LIVER-TWO-WAY_ANOVA_Dose_Response; and 9 more
Caption: Supplementary Data
Genes (15): CCL2, CYP1A1, CYP1B1, EDN3, GSR, GSTA2, IL6, KDM6B, NOS3, NQO1, PTGS2, SGK1, TNF, TSC22D3, VEGFA

Column: supp_kft137_toxsci_13_0218_File011.xls-LUNG-Unnamed_10; supp_kft137_toxsci_13_0218_File011.xls-HEART-Unnamed_10; supp_kft137_toxsci_13_0218_File011.xls-LIVER-Unnamed_10; supp_kft137_toxsci_13_0218_File011.xls-KIDNEY-Unnamed_10; supp_kft137_toxsci_13_0218_File011.xls-SPLEEN-Unnamed_10; and 2 more
Caption: Supplementary Data
Genes (17): ALG1, CCL2, CYP1A1, CYP1B1, EDN3, GSR, GSTA2, IL6, KDM6B, MT2A, NOS3, NQO1, PTGS2, SGK1, TNF, TSC22D3, VEGFA
